Paper: PMC11866400
Source: Rummagene, which extracts columns of genes from supplementary tables. Genes are given as human symbols even where the study used another organism, and not in the table's order.

Column: v1.xml-Table_2-Protein_Name
Genes (5): CD274 PROM1 SOD2 SP1 STAT3
